Paper: PMC6649738
Gene lists read by software from the paper's tables and supplementary files (Rummagene). Names were converted to human gene symbols, whatever the organism studied; row order is not kept.

Column: pky056_supp.docx-0-Marker
Caption: and scoring systems employed followed previously reported criteria and guidelines (10,25–28), as detailed in **Supplementary Table 1**  Click here for additional data file
Genes (5): MSH2, MLH1, MSH6, ERBB2, PMS2
